Paper: PMC2577361
Gene lists read by software from the paper's tables and supplementary files (Rummagene). Names were converted to human gene symbols, whatever the organism studied; row order is not kept.

Column: gkn636.nxml--Panel_A
Caption: as a reference mutation database for (published) gene lesions responsible for human inherited diseases. **Table 1**  Allelic distribution of CAN genes placed in ρ module according to XP mutation database (Panel A). Sample representativeness compared to a second databases (Panel B)CAN geneERCC2ERCC3ERCC4ERCC5XPAXPCDDB2Σ
Genes (8): ERCC4, DDB2, XPA, ERCC5, ERCC2, XPC, ERCC3, NUP214

Column: gkn636_nar-00956-h-2008-File011.xls-KOGs-Unnamed_92; gkn636_nar-00956-h-2008-File013.xls-KOGs-Unnamed_92
Caption: [Supplementary Data]
Genes (7): CFLAR, CASP9, CASP7, CASP3, CASP6, CASP8, CASP10

Column: gkn636_nar-00956-h-2008-File009.xls-ID_maps-Supplementary_Table_S1_Orthology_map_in_the_human_apoptosis_and_genome_stability_gene_network
Caption: [Supplementary Data]
Genes (176): PPP3CB, PARP1, CAPN2, MPG, TRAF2, PRKACG, RAD52, PIK3CA, CCNH, MRE11, RELA, IRAK1, CDC6, MAP3K14, AKT3, PRKACA, PRKAR2B, PPP3CC, CHEK1, CFLAR, ERCC1, MYD88, ERCC2, PNKP, IL3, AKT1, PMS2, CYCS, ORC1, MSH5, ERCC6, APEX2, MLH1, TP53, MSH4, TNFSF10, RAD1, EME1, TDG, MSH6, RFC5, AKT2, DFFA, POLD2, RAD54L, TNFRSF10C, RAD51, DDB1, PIK3CD, RAD17, PRKACB, RFC1, BRCA2, PIK3CB, LIG3, ERCC4, PRKAR2A, MLH3, PIK3R4, NTHL1, TRADD, GTF2H1, BCL2, BCL2L1, CHUK, RPA3, CASP6, XRCC1, EXO1, IL1R1, PIK3R5, TNF, RFC3, POLD3, GTF2H2, CAST, ATM, MBD4, GTF2H5, TOPBP1, PIK3C2G, FADD, PIK3C2A, BIRC2, IKBKG, BAD, XRCC4, XRCC6, FAS, XAB2, BAX, PARP2, PRKAR1B, XRCC5, PIK3C2B, CASP7, RAD23A, CAPNS1, POLE, CASP9, CDK7, XIAP, PIK3R1, CAPN1, DFFB, TNFRSF10B, PRKDC, IKBKB, UNG, RAD54B, NBN, NFKB1, NGF, NTRK1, TNFRSF10D, CSF2RB, MNAT1, SMUG1, PPP3CA, IL1A, HMGB1, LIG1, NFKBIA, NFKB2, GTF2H4, PCNA, IL3RA, RIPK1, CHEK2, XPC, BRCA1, GTF2H3, PIK3CG, BRAP, IL1RAP, FASLG, FEN1, DMC1, BIRC3, MUS81, RPA1, MSH2, CASP8, PAK5, BID, ATR, MUTYH, IRAK4, DCLRE1C, PIK3R3, TNFRSF10A, XPA, PIK3C3, ERCC3, ERCC5, PIK3R2, DDB2, POLD4, OGG1, APAF1, IRAK2, LIG4, CETN2, RFC4, RAD50, PPP3R1, ERCC8, APEX1, CASP3, MSH3, CASP10, TNFRSF1A, RPA2, POLD1, RAD23B, IL1B

Column: gkn636_nar-00956-h-2008-File009.xls-ID_maps-Unnamed_2
Caption: [Supplementary Data]
Genes (179): MSH6, CFLAR, RAD54L, RAD23A, MUTYH, TNFRSF1A, IL1A, CAPN2, RPA1, EME1, RAD51, BCL2L1, NFKBIA, XPA, HMGB1, PIK3C2G, DCLK1, BRAP, GTF2H1, BAD, DCLRE1C, RFC3, PIK3R4, PRKAR1B, PRKACA, RFC5, TRAF2, CYCS, MSH5, TRADD, CDK7, CSF2RB, GTF2H2, TNFRSF10B, BRCA2, MBD4, NFKB1, BAX, NTHL1, ERCC1, DFFA, ATM, EXO1, PPP3CB, CAST, APEX1, PRKAR2B, OGG1, LIG3, PRKDC, PARP2, POLD2, ERCC4, FAS, FASLG, BIRC2, GTF2H4, DMC1, NFKB2, CASP6, MUS81, IKBKG, PIK3R3, PPP3CC, RAD17, IL1RAP, IKBKB, RFC4, FEN1, AKT1, MLH1, ERCC3, ORC1, PPP3R1, RAD1, PIK3C2A, XAB2, PRKACB, ERCC5, MSH2, MNAT1, PIK3C2B, MSH4, PIK3CD, POLE, UNG, BIRC3, PAK5, PIK3R5, PNKP, TNF, PIK3CB, PIK3R2, CHUK, RAD54B, IRAK4, PMS2, CHEK1, CASP7, NBN, RIPK1, MPG, POLD4, PIK3CA, BRCA1, CHEK2, MAP3K14, CETN2, LIG4, TNFRSF10C, POLD3, RPA3, GTF2H5, XRCC5, RPA2, TDG, CDC6, PIK3C3, CASP8, SMUG1, PCNA, PRKAR2A, POLD1, IL1B, TOPBP1, CCNH, DDB1, DFFB, IL1R1, DDB2, ERCC8, CAPN1, NGF, NTRK1, APAF1, PIK3R1, MSH3, GTF2H3, CAPNS1, RELA, ERCC2, RAD50, IRAK2, TNFRSF10D, BCL2, AKT3, IL3, BID, SEM1, RAD52, XIAP, FADD, IL3RA, XPC, MLH3, AKT2, CASP9, PRKACG, XRCC1, PIK3CG, PPP3CA, TP53, APEX2, RAD23B, IRAK1, PARP1, TNFRSF10A, XRCC6, MYD88, TNFSF10, CASP3, AIFM1, LIG1, MRE11, RFC1, ERCC6, XRCC4, ATR, CASP10

Column: gkn636_nar-00956-h-2008-File009.xls-ID_maps-Unnamed_4
Caption: [Supplementary Data]
Genes (172): CHUK, SMUG1, GTF2H3, PRKDC, BAD, XIAP, PIK3C3, ERCC4, POLD4, PPP3CC, IL1R1, NFKB1, TNFSF10, LIG4, MSH5, MBD4, XAB2, CASP8, TRAF2, MLH1, NGF, DCLRE1C, HMGB1, CASP9, RAD50, BRAP, IL3, CAPNS1, CSF2RB, CCNH, UNG, CASP7, IKBKB, PNKP, APAF1, CHEK2, MRE11, PIK3CB, PRKAR2A, RAD54L, RELA, OGG1, TRADD, MSH2, ORC1, RPA1, MYD88, IRAK2, BIRC2, MSH4, AKT3, IL3RA, CETN2, RAD51, PIK3CA, PRKAR2B, AIFM1, PIK3R5, MUS81, RPA2, NTRK1, MNAT1, CYCS, PIK3R3, CFLAR, RFC4, DMC1, PGBD3, TNFRSF10A, PARP2, BAX, ERCC2, EME1, PIK3C2G, RPA3, NTHL1, DFFA, PARP1, BCL2L1, TNFRSF1A, RIPK1, CAST, PIK3CG, BCL2, ERCC8, BIRC3, CASP6, PMS2, MSH6, AKT1, XRCC5, IRAK1, TOPBP1, TNF, BRCA1, DCLK1, TP53, ERCC1, ERCC5, CAPN2, CASP10, CDC6, GTF2H4, PRKACG, TNFRSF10D, RFC5, FAS, PCNA, POLD1, MSH3, PPP3R1, PRKCA, XPA, TNFRSF10B, RAD23B, CHEK1, POLD3, RAD17, IKBKG, POLD2, PRKACB, FEN1, IL1A, PIK3C2B, GTF2H5, TDG, XRCC4, NFKBIA, PIK3R1, NFKB2, RFC3, PIK3R4, DDB2, MLH3, POLE, CAPN1, PIK3R2, CASP3, ATM, RAD54B, CDK7, MUTYH, PAK5, PIK3C2A, XPC, IL1RAP, GTF2H1, RFC1, PIK3CD, XRCC1, MAP3K14, APEX1, RAD23A, BID, FADD, RAD52, ERCC3, IL1B, MPG, APEX2, FASLG, PPP3CA, IRAK4, XRCC6, TNFRSF10C, AKT2, BRCA2, DFFB, PPP3CB, GTF2H2, EXO1, DDB1

Column: gkn636_nar-00956-h-2008-File010.xls-Diversity_abundance-Supplementary_Table_S2_Diversity_and_abundance_analysis_of_KOG-to-COG_data
Caption: [Supplementary Data]
Genes (178): OGG1, ATM, RFC5, AKT3, PRKAR2B, MPG, MSH2, ERCC2, XRCC6, IL1R1, EXO1, MLH1, PRKACG, IKBKB, PIK3C2G, XRCC4, AIFM1, CHUK, BID, PIK3CD, POLE, CYCS, MBD4, PIK3R3, TNFRSF10B, RAD23B, POLD1, PIK3CA, NBN, NFKBIA, RAD23A, GTF2H1, PCNA, RAD54B, BRCA1, IRAK2, XPC, TNFRSF10C, CASP8, CAPN2, AKT2, MSH5, CETN2, RPA2, CASP9, LIG3, GTF2H2, TNFSF10, CASP3, PPP3CC, CHEK2, RFC4, PPP3R1, MUS81, TNF, ERCC5, IL1B, IKBKG, PIK3CG, FAS, XRCC5, BIRC3, GTF2H5, MSH6, MSH4, CHEK1, PRKACB, IL1A, ERCC4, PIK3R1, PARP1, PAK5, LIG4, NGF, CSF2RB, PARP2, CAST, MUTYH, CASP10, PRKDC, PIK3R5, NFKB2, ORC1, ERCC1, RAD54L, RIPK1, MRE11, MNAT1, MSH3, BIRC2, PRKAR2A, ERCC3, DFFA, PNKP, BAX, LIG1, PRKAR1B, PIK3CB, IRAK1, TOPBP1, XIAP, DCLK1, RAD52, DCLRE1C, XPA, NTHL1, BRCA2, APAF1, BAD, SMUG1, RAD50, PIK3R4, PMS2, RFC1, EME1, POLD3, FASLG, CAPNS1, TRAF2, ERCC8, UNG, BRAP, BCL2, ERCC6, PPP3CB, PIK3C3, RFC3, APEX1, RAD17, TNFRSF10A, CASP7, POLD4, DMC1, POLD2, PIK3R2, GTF2H3, MAP3K14, CASP6, CAPN1, MYD88, XRCC1, NFKB1, MLH3, PIK3C2A, DFFB, RAD1, XAB2, TP53, IL3, RELA, TNFRSF10D, PPP3CA, TNFRSF1A, CFLAR, PRKACA, GTF2H4, BCL2L1, RAD51, IRAK4, ATR, PIK3C2B, RPA3, AKT1, DDB1, IL1RAP, FEN1, RPA1, CDK7, IL3RA, CCNH, DDB2, TRADD, HMGB1, NTRK1, APEX2, TDG, FADD, CDC6

Column: gkn636_nar-00956-h-2008-File010.xls-Summary-Supplementary_Table_S2_1_Summary_of_KOG-to-COG_data
Caption: [Supplementary Data]
Genes (86): PPP3R1, IL3, PIK3CD, TNFRSF10C, FAS, CYCS, PRKACB, PIK3R4, PRKAR1B, TNFRSF10D, DFFA, PIK3C2A, DFFB, CASP6, CSF2RB, PRKACG, BCL2L1, PIK3CB, CASP10, MAP3K14, BCL2, CASP9, CHUK, IRAK4, NFKBIA, PRKAR2B, BIRC3, NFKB2, PIK3CA, XIAP, CAPN2, TRAF2, NFKB1, CASP3, PIK3R1, PPP3CB, IKBKB, PIK3CG, IL1R1, PRKACA, IRAK2, TNF, TP53, AKT1, IKBKG, TNFRSF1A, BIRC2, TNFSF10, AKT2, CFLAR, IL1A, PIK3R5, PPP3CA, BAX, IL1RAP, APAF1, TRADD, BID, FADD, NGF, IL3RA, CAST, IL1B, PIK3C2B, FASLG, PIK3R2, PIK3C2G, MYD88, TNFRSF10B, RIPK1, NTRK1, AKT3, TNFRSF10A, PPP3CC, PIK3C3, CASP7, CAPN1, IRAK1, ATM, PIK3R3, BAD, PRKAR2A, CASP8, RELA, CAPNS1, AIFM1

Column: gkn636_nar-00956-h-2008-File010.xls-Summary-Unnamed_2
Caption: [Supplementary Data]
Genes (98): MLH1, MSH6, PIK3C2B, BRAP, XRCC4, MUTYH, SMUG1, MSH2, UNG, TOPBP1, RAD54B, BRCA2, RAD23A, PAK5, RAD17, NBN, XAB2, MSH4, ERCC2, RAD23B, RAD50, FEN1, GTF2H3, CHEK1, POLE, LIG3, POLD2, PNKP, APEX2, MNAT1, ATR, DCLRE1C, PIK3C3, CDC6, PMS2, ORC1, ERCC1, CETN2, RPA2, RFC1, GTF2H4, PIK3C2A, RAD52, PARP1, HMGB1, GTF2H5, XPA, DDB1, LIG1, LIG4, MRE11, CCNH, CHEK2, CDK7, XRCC5, MLH3, RAD1, MBD4, POLD4, ERCC3, EME1, RFC4, MUS81, MSH3, EXO1, BRCA1, DCLK1, PIK3CD, POLD3, RPA1, PIK3CG, PRKDC, DMC1, NTHL1, XRCC1, GTF2H2, ERCC4, PIK3CB, ERCC8, ERCC5, ERCC6, XRCC6, RAD54L, PCNA, XPC, RPA3, MSH5, RFC5, RAD51, RFC3, TDG, POLD1, MPG, GTF2H1, OGG1, DDB2, APEX1, PARP2
